Paper: PMC4381270
Gene lists read by software from the paper's tables and supplementary files (Rummagene). Names were converted to human gene symbols, whatever the organism studied; row order is not kept.

Column: cancers-07-00480.nxml--Gene_Symbol
Caption: of alpha particles. The complete dataset for A549 cells and EC are presented in **Table A1**  Gene expression profiles of co-cultivated A549 cells and EC exposed to alpha particles (1 Gy). Total RNA was extracted 24 h after radiation exposure and retrotranscribed before being hybridized onto TaqMan low-density array human immune as described in Materials and Methods. Results are presented in induction fold by comparison with the reference condition. both cell types non-irradiated. NE: not expressed i.e., Ct value > 35 or undetermined. * = irradiated cells1 Gy A549*/EC*ACEAGTR1AGTR2BAXBCL2BCL2L1C3CCL19CCL2CCL3CCL5CCR2CCR4CCR5CCR7CD19CD28CD34CD38CD3ECD4CD40CD40LGCD68CD80CD86CD8ACOL4A5CSF1CSF2CSF3CTLA4CXCL10CXCL11CXCR3CYP1A2CYP7A1ECE1EDN1FASFASLGFN1GNLYGZMBHLA-DRAHLA-DRB1HMOX1ICAM1ICOSIFNGIKBKBIL10IL12AIL12BIL13IL15IL17IL18IL1AIL1BIL2IL2RAIL3IL4IL5IL6IL7IL8IL9LRP2LTAMYH6NFKB2NOS2APRF1PTGS2PTPRCRENRPL3LSELESELPSKISMAD3SMAD7STAT3TBX21TGFB1TNFTNFRSF18VEGF
Genes (90): ACE, AGTR1, AGTR2, BAX, BCL2, BCL2L1, C3, CCL19, CCL2, CCL3, CCL5, CCR2, CCR4, CCR5, CCR7, CD19, CD28, CD34, CD38, CD3E, CD4, CD40, CD40LG, CD68, CD80, CD86, CD8A, COL4A5, CSF1, CSF2, CSF3, CTLA4, CXCL10, CXCL11, CXCL8, CXCR3, CYP1A2, CYP7A1, ECE1, EDN1, FAS, FASLG, FN1, GNLY, GZMB, HLA-DRA, HLA-DRB1, HMOX1, ICAM1, ICOS, IFNG, IKBKB, IL10, IL12A, IL12B, IL13, IL15, IL17A, IL18, IL1A, IL1B, IL2, IL2RA, IL3, IL4, IL5, IL6, IL7, IL9, LRP2, LTA, MYH6, NFKB2, NOS2, PRF1, PTGS2, PTPRC, REN, RPL3L, SELE, SELP, SKI, SMAD3, SMAD7, STAT3, TBX21, TGFB1, TNF, TNFRSF18, VEGFA
